Paper: PMC6123560
Source: Rummagene, which extracts columns of genes from supplementary tables. Genes are given as human symbols even where the study used another organism, and not in the table's order.

Column: IJMS-43-523.nxml--Primer
Caption: in the current study and their fragment sizes (base pair [bp]) are listed in **table 1**  Primer sequences used for quantitative real-time polymerase chain reactionSOX10GAPDHMBPHES5LRP6
Genes (5): GAPDH, HES5, LRP6, MBP, SOX10
